Source: Rummagene, which extracts columns of genes from supplementary tables. Genes are given as human symbols even where the study used another organism, and not in the table's order.

Genes (144): AJM1 ALDOC ALPL ANKDD1B APC2 ARHGEF6 ASIP ATP6V0E2 BBS4 BID BOLA2 BST2 C1QA C1QTNF7 C1orf87 C6orf132 C9orf40 CAMP CDA CDIPT CDK2AP1 CEACAM8 CFAP47 CNTN6 CORIN CXCR1 CYGB DEDD2 DEFA4 DNAH12 EHD3 EPB41L5 FBXL14 FBXL2 FCGR3A FHL2 FOLR3 GAL3ST4 GP1BB GP9 GPRC5D GRIA1 H2AX H3C12 H3C14 H3C15 H4C12 HAND1 HDC HSPA1L HSPA6 IFI6 IFITM1 IGF1 IQUB ITGA2 ITGA2B ITGBL1 JAK2 JPH3 KCNA10 KCNS3 KIT KLK7 LMCD1 LPA LRPAP1 LRRC43 LTF LY6G6F LYL1 MATN3 MBOAT7 MMP15 MMP8 MPIG6B MYBPC3 MZT2A MZT2B NALF2 NEK5 NKD1 NRG1 OAF OCA2 ORM2 OVCH2 PF4 PGF PGLYRP1 PI15 PI3 PLOD1 PTGDS QPRT RAB6B RBPMS2 RGL4 RGS9 ROBO2 RP1 RRAS2 RSPH10B2 RTKN2 RYR2 SCN5A SCNN1G SEC14L6 SEMA3A SEMA6B SERPINE2 SIGLEC5 SLC4A3 SPATA31D3 SPHKAP SPINDOC SRPX SYNDIG1 TACR1 TARS1 TBX20 TEKT1 TERT TLL2 TM7SF2 TMEM130 TMEM176A TMT1B TNNI3 TNNT2 TPP1 TPSD1 TRAT1 TREML1 TTC29 TUBA3D TUBA3E TUBA4B TUFT1 USP43 USP53 USP6 VOPP1 ZNF467
Column: mmc4.xlsx-DEGs_exclusive_acute_DAD_vs_con-ENSEMBL_ID

Genes (158): AJM1 ALDOC ALPL ANKDD1B APC2 ARHGEF6 ASIP ATP6V0E2 BBS4 BID BOLA2 BST2 C1QA C1QTNF7 C1orf87 C6orf132 C9orf40 CAMP CDA CDIPT CDK2AP1 CEACAM8 CFAP47 CNTN6 CORIN CXCR1 CYGB DEDD2 DEFA4 DNAH12 EHD3 EPB41L5 FBXL14 FBXL2 FCGR3A FHL2 FOLR3 GAL3ST4 GP1BB GP9 GPRC5D GRIA1 H2AX H3C12 H3C14 H3C15 H4C12 HAND1 HDC HSPA1L HSPA6 IFI6 IFITM1 IGF1 IQUB ITGA2 ITGA2B ITGBL1 JAK2 JPH3 KCNA10 KCNS3 KIT KLK7 KLRC4-KLRK1 LMCD1 LPA LRPAP1 LRRC43 LTF LY6G6F LYL1 MATN3 MBOAT7 MMP15 MMP8 MPIG6B MT-ATP6 MT-ATP8 MT-CO1 MT-CO2 MT-CO3 MT-CYB MT-ND1 MT-ND2 MT-ND3 MT-ND4 MT-ND4L MT-ND5 MT-ND6 MYBPC3 MZT2A MZT2B NALF2 NEK5 NKD1 NRG1 OAF OCA2 ORM2 OVCH2 PF4 PGF PGLYRP1 PI15 PI3 PLOD1 PTGDS QPRT RAB6B RBPMS2 RGL4 RGS9 ROBO2 RP1 RRAS2 RSPH10B2 RTKN2 RYR2 SCN5A SCNN1G SEC14L6 SEMA3A SEMA6B SERPINE2 SIGLEC5 SLC4A3 SPATA31D3 SPHKAP SPINDOC SRPX SYNDIG1 TACR1 TARS1 TBX20 TEKT1 TERT TLL2 TM7SF2 TMEM130 TMEM176A TMT1B TNNI3 TNNT2 TPP1 TPSD1 TRAT1 TREML1 TTC29 TUBA3D TUBA3E TUBA4B TUFT1 USP43 USP53 USP6 VOPP1 ZNF467
Column: mmc4.xlsx-DEGs_exclusive_acute_DAD_vs_con-Gene_symbol

Genes (159): ACTN2 ADAM12 ADAMTS16 ADH1B ADSS1 ALPK3 AMOT AOC3 AOX1 APOBEC2 APOD ARHGAP11A ASB2 ASPM ATP1A2 ATP2A2 ATP8B4 C1orf198 CACNA1G CACNG6 CALB2 CAMK2B CAMK2N1 CAP2 CARNS1 CASQ2 CAV3 CCNA2 CDCA3 CDCA8 CDON CENPE CERCAM CFL2 CKM CKMT2 CMYA5 COL1A2 COL24A1 COL3A1 COQ8A CPXM2 CTHRC1 CYP4B1 DEPDC1 DEPTOR DES ECRG4 EEF1A2 FABP3 FHL1 FLNC FOXM1 FXYD1 GHR GLMP GOT1 GPD1 GPM6B H2AC12 H2AC16 H2AC17 H3C2 H3C7 HADH HHATL HJURP HLF HMMR HSPB6 HSPB7 HSPH1 IGFBP3 ITLN1 JCHAIN JPH1 KCNB1 KCND1 KCNT1 KHDRBS3 KIF11 KIF20A KIF2C KIF4A LDB3 LMOD3 LRRC2 LRRC39 LUM MAGED4B MAOB MAP3K20 MAPT MAST1 MBD3L3 MKI67 MYH7 MYL2 MYL3 MYO18B MYOM1 MYOM2 MYOM3 MYPN NMRK2 NR1D1 NRAP NRK PAIP2B PARPBP PDK4 PFKFB1 PGAM2 PLA2G2A PLIN4 PPP1R1A PRG4 PYGM RETREG1 RGCC RIMBP3C RORC S100A1 SACK1A SBSPON SGCA SLC12A5 SLC20A2 SLC25A4 SLC7A2 SMIM41 SNTA1 SPEG SPTB SRL STC1 SYNM SYNPO2 SYPL2 TCAP TFPI2 TGM1 THBS2 THBS4 TICRR TNNC1 TNNT3 TPPP3 TPX2 TRIM63 TSPAN6 TSPAN7 UNC45B UPK1B UPK3B VIPR2 WIPF3 XIRP1 YBX3
Column: mmc4.xlsx-DEGs_exclusive_mixedadvanced_vs-ENSEMBL_ID; mmc4.xlsx-DEGs_exclusive_mixedadvanced_vs-Gene_symbol

Genes (35): ADAMTS8 ALDH1A1 ALOX15 ANXA8 ANXA8L1 BGN BHLHA15 BIRC5 CCNB2 CDC20 CDCA2 CEBPE CHRDL1 CKAP2L CKS2 COL1A1 DLG2 ELANE H1-5 H2AC11 H2AC13 H3C3 H4C13 IGLL5 INMT ITLN2 KIFC1 KNL1 MSC MYBL2 MZB1 OLFM4 TMIGD3 TSPY10 TUBB3
Column: mmc4.xlsx-DEGs_shared_acute_and_mixedadva-ENSEMBL_ID; mmc4.xlsx-DEGs_shared_acute_and_mixedadva-Gene_symbol

Genes (338): ACTN2 ADAM12 ADAMTS16 ADAMTS8 ADH1B ADSS1 AJM1 ALDH1A1 ALDOC ALOX15 ALPK3 ALPL AMOT ANKDD1B ANXA8 ANXA8L1 AOC3 AOX1 APC2 APOBEC2 APOD ARHGAP11A ARHGEF6 ASB2 ASIP ASPM ATP1A2 ATP2A2 ATP6V0E2 ATP8B4 BBS4 BGN BHLHA15 BID BIRC5 BOLA2 BST2 C1QA C1QTNF7 C1orf198 C1orf87 C6orf132 C9orf40 CACNA1G CACNG6 CALB2 CAMK2B CAMK2N1 CAMP CAP2 CARNS1 CASQ2 CAV3 CCNA2 CCNB2 CDA CDC20 CDCA2 CDCA3 CDCA8 CDIPT CDK2AP1 CDON CEACAM8 CEBPE CENPE CERCAM CFAP47 CFL2 CHRDL1 CKAP2L CKM CKMT2 CKS2 CMYA5 CNTN6 COL1A1 COL1A2 COL24A1 COL3A1 COQ8A CORIN CPXM2 CTHRC1 CXCR1 CYGB CYP4B1 DEDD2 DEFA4 DEPDC1 DEPTOR DES DLG2 DNAH12 ECRG4 EEF1A2 EHD3 ELANE EPB41L5 FABP3 FBXL14 FBXL2 FCGR3A FHL1 FHL2 FLNC FOLR3 FOXM1 FXYD1 GAL3ST4 GHR GLMP GOT1 GP1BB GP9 GPD1 GPM6B GPRC5D GRIA1 H1-5 H2AC11 H2AC12 H2AC13 H2AC16 H2AC17 H2AX H3C12 H3C14 H3C15 H3C2 H3C3 H3C7 H4C12 H4C13 HADH HAND1 HDC HHATL HJURP HLF HMMR HSPA1L HSPA6 HSPB6 HSPB7 HSPH1 IFI6 IFITM1 IGF1 IGFBP3 IGLL5 INMT IQUB ITGA2 ITGA2B ITGBL1 ITLN1 ITLN2 JAK2 JCHAIN JPH1 JPH3 KCNA10 KCNB1 KCND1 KCNS3 KCNT1 KHDRBS3 KIF11 KIF20A KIF2C KIF4A KIFC1 KIT KLK7 KNL1 LDB3 LMCD1 LMOD3 LPA LRPAP1 LRRC2 LRRC39 LRRC43 LTF LUM LY6G6F LYL1 MAGED4B MAOB MAP3K20 MAPT MAST1 MATN3 MBD3L3 MBOAT7 MKI67 MMP15 MMP8 MPIG6B MSC MYBL2 MYBPC3 MYH7 MYL2 MYL3 MYO18B MYOM1 MYOM2 MYOM3 MYPN MZB1 MZT2A MZT2B NALF2 NEK5 NKD1 NMRK2 NR1D1 NRAP NRG1 NRK OAF OCA2 OLFM4 ORM2 OVCH2 PAIP2B PARPBP PDK4 PF4 PFKFB1 PGAM2 PGF PGLYRP1 PI15 PI3 PLA2G2A PLIN4 PLOD1 PPP1R1A PRG4 PTGDS PYGM QPRT RAB6B RBPMS2 RETREG1 RGCC RGL4 RGS9 RIMBP3C ROBO2 RORC RP1 RRAS2 RSPH10B2 RTKN2 RYR2 S100A1 SACK1A SBSPON SCN5A SCNN1G SEC14L6 SEMA3A SEMA6B SERPINE2 SGCA SIGLEC5 SLC12A5 SLC20A2 SLC25A4 SLC4A3 SLC7A2 SMIM41 SNTA1 SPATA31D3 SPEG SPHKAP SPINDOC SPTB SRL SRPX STC1 SYNDIG1 SYNM SYNPO2 SYPL2 TACR1 TARS1 TBX20 TCAP TEKT1 TERT TFPI2 TGM1 THBS2 THBS4 TICRR TLL2 TM7SF2 TMEM130 TMEM176A TMIGD3 TMT1B TNNC1 TNNI3 TNNT2 TNNT3 TPP1 TPPP3 TPSD1 TPX2 TRAT1 TREML1 TRIM63 TSPAN6 TSPAN7 TSPY10 TTC29 TUBA3D TUBA3E TUBA4B TUBB3 TUFT1 UNC45B UPK1B UPK3B USP43 USP53 USP6 VIPR2 VOPP1 WIPF3 XIRP1 YBX3 ZNF467
Column: mmc5.xlsx-heatmap_table-Genes

Paper: PMC9398470
